Paper: PMC6367455 (part 2 of 3)
Gene lists read by software from the paper's tables and supplementary files (Rummagene). Names were converted to human gene symbols, whatever the organism studied; row order is not kept.

Column: 41467_2018_8020_MOESM8_ESM.xlsx-a_all_proteins-Gene_name
Caption: in vitro or in cynomolgus monkey pre- and post-implantation stages in vivo (Supplementary Fig. **5**)  Supplementary Data 5
Genes (2373): RHOG, PRMT1, IGSF9, RUVBL2, SEMA6A, CNBP, MT1X, UBE2K, HDHD2, ZMPSTE24, NIBAN2, RPS23, EIF1AX, IPO5, CCDC6, MTDH, ARG1, SLC25A24, ACTN1, TPD52L2, NQO2, LIMS1, RPS26, TNPO2, AACS, CDC37, CD44, PEPD, RPS7, FTSJ3, TIA1, VBP1, RAB6C, NBAS, ARHGEF12, BYSL, HTATSF1, ABHD12, ACTC1, GPX1, CSAD, MTCH1, DSTN, RHOC, ACLY, REV3L, MCFD2, ACIN1, SCYL1, MOV10, EIF4H, CCT6B, FADS2, APPL1, ABCA7, MYO5A, MDM2, NAP1L4, GSTM1, YTHDF2, CCT8, DVL2, LGMN, GNAI2, TOP2A, PSME3, GNB2, VPS45, PDAP1, ITGA2, RAB3A, TTC1, RANGAP1, CLNS1A, ETFB, HNRNPA3, NDUFS3, EIF4A1, PPIA, VAPA, ATAD1, FNIP2, CAVIN2, PC, PPP3R1, RPL15, H1-2, DBI, PSMD14, PDCL3, SRP14, RAD50, SMARCA5, GBF1, NME1, ALDH4A1, CARS1, STXBP1, DHCR24, RPL14, ACTA2, RPN2, DNAJB4, FAM120A, FGG, ATXN10, SUMO1, HECTD1, NIP7, RPL10A, CTTN, WNT11, RUVBL1, GLUD1, ZYG11A, ACP1, RAB1B, EIF3F, RPRD1B, FBF1, PCMT1, SERPINB5, UBL7, SNX12, FXR1, PSMD10, PFDN2, UNC45A, BTF3, ATP6V1G1, PODXL, CTNNB1, ARMCX2, UMPS, CAT, SLC25A4, FASTKD2, CNN1, DARS1, ZNF326, STK26, GLI1, ADRM1, CPSF2, UBE2D3, GNAS, STX4, SLC25A12, MTPN, NCOA1, DSP, USP19, TOLLIP, CAPN2, CDH1, RANBP2, EIF3K, HSP90AA1, AP2M1, ZYX, NUCKS1, TPR, HPCAL1, RAB11B, DCLK1, HDAC2, ATAD3B, CLPTM1L, RRAGC, FHL2, ABCE1, ZC3HAV1, SNX7, RRAGA, PTGES3, PGAM5, HDAC6, PFDN6, ANGPTL2, OTUB1, BAIAP2, TEX264, NUP133, TFG, TM9SF2, RAP1B, CFTR, SFPQ, PSMC4, AP1B1, RPS14, SCAMP3, RPS16, UQCRH, PLOD1, CBX5, G3BP1, DDX17, PHLDA3, EEF1A2, CPEB2, DHX29, TAGLN, GFPT2, ARPC4, ACACA, LBR, RPL18, RPLP0, ACADVL, FOXG1, GAPDH, TNPO1, KRT2, CS, UQCR11, MSH2, HNRNPH2, PICALM, UQCR10, MOGS, PSME2, AIMP2, CDK13, PITPNB, NPM1, YARS2, ACSL4, POFUT1, CPSF6, YBX1, AUH, SCRN1, SEC24A, SPTLC2, RAB18, ISOC2, BCLAF1, SNX1, FHL1, GLO1, MAT2A, SLC2A3, MCTS1, RACK1, CYP4F2, LSM8, MYH11, CSDE1, KIF2A, TWF2, OLA1, LDHB, ARF6, RPGRIP1, TPP2, HDGFL2, AGFG1, RPL22L1, SNRPA, POLR3E, VCP, DYNC1I2, PXDN, DSC1, ETF1, IFITM2, NAA15, SF3B2, SEC24B, FSCN1, CAPZA2, PAFAH1B3, H4C1, UFL1, GLS, DTNBP1, EWSR1, MPP1, TP53BP1, RBM8A, VDAC3, SGTA, GSK3A, COL1A2, RANBP1, IGF2BP1, GLA, FARP1, CLTA, KDM1A, DR1, NSFL1C, HYOU1, SPRR2A, PTMS, KRT6B, BUD13, AKR7A2, ACSS2, MCEMP1, ATP5PF, TUBB, LSS, HEXIM1, GIT2, FAM114A1, COL3A1, FLNA, NTPCR, PDCD11, HEATR1, ABCF2, COL4A1, BZW2, ATP5F1B, ZNF770, MVP, VDAC2, SCP2, CAD, TES, DNM2, UGP2, PARK7, KPLCE, SNX18, FERMT2, CPLANE1, SUPT16H, RAB17, NOC2L, PRMT5, KIF5B, RTN4, NDUFAF7, PRPS1, ZRANB2, ARCN1, GNS, TMX1, UTRN, PFAS, PGRMC2, ENAH, CHTOP, COL1A1, HSPH1, HEXA, H1-1, CIP2A, ARPC3, CHD4, HMGB2, RBPMS2, SLC27A3, KIF5C, NUDT2, PRDX4, ACAA2, SNRPE, GPX4, ATL2, BAG3, PRDX3, PGRMC1, TPM2, AEBP1, TMED9, SH3GLB1, RPL38, NUP58, AGO2, COPG1, KTN1, RPL3, ITGAV, HSPA5, CDKN2A, TXNDC5, ABI1, DHX36, NIPSNAP1, DNAJC7, PCYT1A, RALY, CDC16, ALOX12B, HNRNPA1, VCL, ENY2, LRRC27, MAP1LC3B, TMED2, FAF2, AHSA1, RPL26, TBC1D15, NME1-NME2, UBA6, SMNDC1, ERG28, RDX, RPL9, HSP90B1, SEC23B, HNRNPL, NRBP1, RBFOX2, SCFD1, DLST, PCNP, PPP2CA, ARID3A, PITRM1, WDR26, ZFP36L2, POLR2C, EIF4B, HMGB3, SBSN, RPS9, EIF4G2, RPS5, LGALS3, HADHB, S100A4, MMUT, STMN1, DET1, CTHRC1, S100A8, TMPO, NUP93, NT5C, COL12A1, PDE4DIP, CSTF1, RAB5C, SLC25A3, ESYT2, ARL8B, GYG1, STRAP, EXOC6B, TRIOBP, ATXN2L, FGB, RHEB, CBS, EIF4E, RPE, PNPT1, PSAP, RAB8A, KPNA4, MRPL39, CTNNA2, MAPK3, FABP3, SRP72, RPL17, TFCP2, PLRG1, SOD2, QDPR, PHB1, RPL34, RPL35A, NLRP2, TUBB3, GNG12, TAGLN2, NOP2, NEK9, ZKSCAN5, CCDC112, KMT2C, IDH3B, SALL4, RPL32, UCHL5, SH3GLB2, NDUFA5, GNAQ, RPS2, LAP3, SH3BGRL3, PMPCA, CPNE1, PRKCI, APOA1, ATP6V0A1, LMAN1, PRPF39, POF1B, PSMD3, ACTR2, GSTO1, EHD4, DNAJB11, FKBP3, MCU, ANP32B, COPZ1, THBS2, P4HB, RIGI, UBE3A, S100A7, VAT1L, MPRIP, DNAJC5, BLVRB, ELOVL1, SHH, STAT2, SRPRA, CDK5, UBA2, FKBP4, NAMPT, NRAS, MGST3, PPM1G, CIAO1, RAB11FIP5, PDLIM7, NAP1L1, SDHB, DNAJB1, ERMARD, SNX2, PSMG1, PSMB5, GTF2F1, NOL6, PIK3C2G, LRRC59, HDGF, SLC25A20, RBMS1, FMN2, NAA50, DAD1, ATP5PD, TUBA1B, PPFIBP1, PTBP1, SART3, MAGED2, COX5A, AKT1, PSMD11, CCDC47, AARS1, RBX1, PRPF8, PTPN23, GORASP1, MAP1A, UCHL1, MAGOHB, MICAL1, GFPT1, CLIP1, UGT2B15, SEC63, API5, SVEP1, TRIM6-TRIM34, BAX, MTX2, H2BC21, CROCC, PDHX, PPP1R14B, KRT18, DHX57, ARHGAP1, ATP5F1A, CAPZB, SLC22A31, SDCBP, ESYT1, KPNA3, IPO4, CALCB, VPS4B, QKI, AKAP13, PSMC2, STAT3, PSMB3, RBP4, SSB, POLR2A, FABP5, SRSF6, ATP1B1, RPL7A, SUGT1, LETM1, TKT, PRKAG1, KPNA2, IGF2, TK1, RPL12, GLRX5, ACTR1A, EML1, PRKRA, RPS18, DYNC2LI1, SNX5, SEC61A1, MRPS14, PYCR1, HNRNPU, NDUFS2, ZC3H15, DNAJC11, SYNE1, KIF4B, SUCLA2, SPTAN1, MSN, UQCRQ, CLPX, STAU1, PPIAL4E, ADAR, UGDH, CDK6, ETFA, GNB1, ACO1, EEA1, DNAJC10, OSBPL8, NSUN2, EMC7, H3-3B, UBE2V1, SSR3, ARHGAP24, NUDT5, LANCL1, THBS1, TMEM109, MLEC, SUMO3, SRM, CHORDC1, COX17, ACTR3, PPP1R7, XPNPEP1, ITGA6, NXN, CKAP5, THOP1, CPNE2, STAM, YKT6, HERC4, RRM1, NDUFAB1, AKR1B15, DCPH1, MAP2, SDHA, TMEM43, BCAP31, FKBP11, ABCD3, PLXNA1, WWP2, CAB39, DDX47, GJA1, RAN, DDX42, EXOC3, SAMM50, AKR1B1, CRIP2, HSD17B10, BGN, UBE2O, GPR143, UBE2M, CYP51A1, AHCTF1, RCN2, FAT1, BZW1, SUCLG1, SRSF3, PDS5B, SLC25A11, KATNAL2, RRBP1, PTPRF, SYPL1, ITPA, MXRA5, COL6A1, CLINT1, HOOK3, TUFM, ATP5MK, AP2A1, ARFGAP2, CRABP1, TOM1, DPP3, GLOD4, COPS7A, CENPF, SRRM2, NCLN, LSM1, ULK3, AP1M1, RAB21, RPL27A, EIF3I, PRDX5, AK1, NIT2, HNRNPF, RAD23B, CTNND1, SNX9, TUBB2A, STRIP1, SF3A2, UBA1, SEC31A, S100A10, DIPK2A, MTOR, PTBP2, UBE4B, CARHSP1, PTMA, RBM42, BTF3L4, ENOX2, IMMT, TRA2B, TEX10, EFEMP2, NPC2, ATP5F1C, NUCLEOLIN, PSMD6, ACAD9, CISD2, DNMT3L, NARS1, HMOX2, TGM1, RPA1, MIF, RPS6KA3, COL6A3, DPYSL2, RAB2A, FBLN2, TBCD, TIGAR, ADK, IDE, PLCB3, LAMTOR2, PI4KA, SEC23A, EIF5, HMGA2, MTX1, SNF8, ATP6V1C1, RPL13A, SMC1A, MRPL44, DLD, CHMP2B, KCNJ5, NDUFS1, LZTS1, FBXL5, TWF1, NUP43, BLZF1, FKBP10, ATXN2, LAMTOR4, GPC4, GOPC, PRKAR1A, ACADM, LCP1, SRSF2, DCTN4, TPM1, PGM1, SMAP1, CDC5L, HSPD1, GOT2, GPX7, PTPA, DSG2, NT5C2, SWAP70, PLD3, ATP2A2, ASS1, RPS28, RAB31, RCL1, EFHD2, HLA-G, PPME1, PPP1CC, SUPT6H, MYH14, EIF2S3, RCC1, HIGD1A, ERP44, COPA, ARPP19, UFM1, IDH1, HAL, BUB3, PBDC1, COXFA4, COPB2, YWHAH, SRSF11, GLB1, DUT, NRDC, SLC7A5, RNF213, FDFT1, YWHAQ, MACF1, CCAR1, PPP2R5D, GDI2, ATG3, IL13, PPP1R8, OSBP, GSN, MAPKAP1, ANXA1, LYPLA1, AFDN, CUL4A, COPS3, ERH, VPS35, COPS7B, ERO1A, KPNB1, FLNB, TMED7-TICAM2, HSPBP1, IER3IP1, TGFB1I1, GIGYF2, AIMP1, PPP5C, PAK2, LUC7L, PPIB, SERPINE2, RNF214, CTNNA1, TOMM40, GATD1, SNRPF, SDF4, SH3BGRL, TUBA1A, TUBG2, PSMD12, ZPR1, UBAP2L, HDLBP, DIABLO, EIF2A, RPL8, MAPK1IP1L, YWHAZ, GLIPR2, PFN1, FMNL2, IPO9, SRSF10, SEC61G, SLIT1, LONP1, EPRS1, BOP1, ARHGEF1, HP1BP3, DFFA, DHX9, SCAF4, PSMC3, PLPBP, NAPA, SERPINB9, NUP50, LACTB, PAICS, TARDBP, CLU, PSMB1, SEC24C, ASPH, S100A6, POR, ARHGAP17, NCBP1, HNRNPAB, ORMDL3, AKR1A1, BLTP2, XRCC5, TBC1D9B, NANS, ACOT7, HNRNPA0, GTF2I, CAPG, TMOD3, AIP, GDI1, CRK, ANKFY1, PPT1, GABARAP, DIAPH1, TRNT1, TIMM50, RPS25, PSMA2, LPP, TOM1L1, TXNDC17, PSMD4, KIF21A, MYBPH, BOLA2, NCKAP1, NNT, POTEE, SRSF7, LYPLA2, RAB4B, CRYAB, CDK2, EPPK1, PPA1, EIF3A, MAPK1, PFKP, ENO3, CYP20A1, GNPDA1, RPL36, EXOC7, NOP58, YTHDF3, SEC61B, CBX1, RPL36A, GLDC, BLVRA, EIF2S1, PTK7, OXSR1, IMPDH2, VDAC1, SNRNP200, SCYL2, CPT1A, DNM1L, EMC2, TXNDC12, CDC42BPB, RPL24, GNL1, SEC22B, PRPSAP2, SNRPD3, SFN, NOMO3, SH3GL1, LMNA, CORO1C, LBH, SLC3A2, PSMD8, MYDGF, CALM2, RPS12, SMARCA1, NOP10, TPD52, SERPINH1, EDC4, METAP2, ATP6V1F, KCNQ5, U2AF1, NEK6, HSD17B4, AKAP12, RAC1, LLGL1, MIX23, ADAMTS12, EXOSC1, GMFB, EPB41L1, EIF2B4, NISCH, NUFIP2, IDH2, DBNL, EIF4G1, TUBB6, SMU1, LAMTOR1, POLR2I, RBM25, MAP3K20, SPTBN1, CCDC88A, ACTG1, SMC1B, SRPK1, FHIP2A, GAS2, SRRM1, EIF3G, PPP3CA, SNX27, ME1, HSPA9, HMGA1, STAT5A, PRRC2A, STRN, IDH3A, SF3B6, VPS13C, ASCC3, COPS6, ALDH2, UFC1, PSPC1, SERPINA9, ATP6AP1, PITPNA, PEA15, TPI1, EPS15, RNPEP, CDH11, ARL2, LASP1, RCN1, NOP56, SRCIN1, PEG10, VKORC1, GNAI3, SNRPD2, NPLOC4, CALU, SEC13, GOT1, RPL35, EFCAB5, PLOD3, ALB, PCBP1, RPS20, MMS19, PSMA5, SUCO, HSDL2, SNRPD1, PACSIN3, PSMC5, GYS1, ASNS, APOC3, RBM14, ITGB5, SF3B1, PAIP1, MAP1B, VPS16, ATP6V1E1, RALA, ACADSB, H1-3, GCN1, CKB, HINT1, CNN3, RPS13, HNRNPC, APEX1, RPL7, DHX15, SERPINB12, ISYNA1, SKIC3, RPS15A, CEBPZ, ACAT2, YWHAG, CD59, MYO1E, RRM2, ABCC1, SYNC, AP1G1, ALYREF, NCOA5, ABRAXAS2, PSMD7, PAPSS1, NPM3, TOP2B, MYH9, GRB2, ENSA, SNX3, PSMD2, EIF6, ANXA6, SLC12A4, GIPC1, CSTA, CNPY3, LARP4, PABPN1, GRHPR, SF3A3, MYO1B, TBCB, NT5DC2, ATL3, SPATA16, PCBP2, WDR45B, LTBP2, LGALS1, IARS2, CNDP2, TOMM22, DDX39B, KPRP, USP8, DOCK7, MAP2K4, SQOR, LRRC40, METAP1, ARHGDIA, IDH3G, BRD3, RPL6, NR1D2, PSMD1, CALD1, RPL23A, YBX3, RNF126, SF1, YME1L1, SLC38A2, EPS15L1, U2AF2, VIM, HSPA14, USP4, AAK1, VPS26B, HSPA4, RAB7A, AZGP1, HNRNPD, COL6A2, EPHB2, SNRPN, SEC11A, AP2A2, MESD, GPR155, GALE, PDIA6, CSNK2A1, FKBP9, LAMB1, HNRNPDL, GRK3, ELMO2, PSMA6, PKM, KCTD12, VPS25, CTSC, LARP1, SRP68, WDR1, ELAVL1, PRPF19, DYNC1H1, A2M, RPS10, CALML5, TXNL1, VPS29, RTCB, EIF3H, APRT, ELAC2, PPIG, UBE2H, CA2, DCUN1D1, BPNT1, S100A9, XPO5, SAFB, VARS1, NUDC, FMR1, RBM12, GSR, RPF2, PDHB, TRIM71, MARCKS, ARPC1B, GOLGA4, COMMD9, SNU13, NMT1, ASL, PSMA7, ROMO1, GTF2E1, CUL1, ATP1A1, ILF2, ABCF3, SEPHS1, LSM12, LZTFL1, TLE3, NAGK, COPS4, GPD2, SNRPC, LSM2, VAMP2, FUBP1, MAPK14, ARHGDIB, ALDH1L1, CTNNA3, MYL12A, PSMB2, SARNP, ACAA1, F11R, TCERG1, HSPG2, TUBA1C, P4HA1, TMED4, BCCIP, PQBP1, STK24, TRAP1, DHX38, RTN3, SRSF9, RPL10, PSIP1, PPP4C, ILF3, DCD, LRPPRC, TMEM87B, ECI2, STIM1, EIF5A, NECAP2, ATP2B1, NDUFV2, WARS1, SKP1, WDFY1, ANXA11, RPL7L1, ROCK2, PSMB4, DES, DBN1, GPI, GOLT1B, TIPRL, CFL1, RPL27, EPHA2, AP3B1, REXO2, PSPH, STAT1, MYH13, GRN, UBE2N, DYNLL2, PSMG3, NDUFA8, IGF2R, MEMO1, HSPA6, PAFAH1B1, RAB1A, CUL3, CDH15, CDK11B, CAVIN1, MAP4, PTPN14, HEXB, ALDH3A2, POLR2B, C11orf58, ALPL, NHERF1, PARVA, MCM2, SRP54, DDB1, ACTBL2, ABCB4, SRC, PHF5A, ZBTB5, NLRC3, GRPEL1, BCKDHA, LMNB2, CYRIB, OGDH, STRN3, DPY30, EIF4A3, DUSP3, H2AC14, TXLNA, TFRC, SLC9A9, GOLIM4, SACM1L, DDX1, YWHAE, ERGIC1, FMC1-LUC7L2, PRDX2, CIAO2B, DCTN2, ARPC5L, RPSA, APMAP, DNAJA3, ERP29, TRA2A, VAT1, ARPC2, RRAS, ATP5MF-PTCD1, AK3, ST13, ABCF1, TRMT112, PPM1B, CSTF3, BASP1, SF3A1, SF3B3, RAP1GDS1, DDT, PRAG1, WDR12, DNAJC8, ANXA4, GANAB, ACSL3, NSF, EEF1G, LDHA, CHMP4B, PA2G4, DENR, TECR, MFAP1, ARID2, CIAPIN1, HTRA1, HNF1B, FLOT2, GNE, ATG7, GAPVD1, PDCD10, RPS19, KIF7, EZR, SNX6, TMSB4X, PWP2, ATP5MG, PPM1F, CYCS, CCT7, OGA, HEBP2, USP7, SRPRB, SAMD4B, CPVL, LTA4H, PEBP1, NMT2, EPB41L3, PLEC, CSRP2, PNN, SBDS, TUBB4A, AP1S1, TRIP6, CAPN1, PPP2R1A, HPCA, LAMA1, PGK1, SCFD2, PSMD5, SAR1A, PRPF6, DYNC1LI2, SYNCRIP, UGGT1, CCT5, ACADS, U2SURP, FAU, PDLIM1, ASAP1, EIF3C, CSE1L, COX7A2, ADAM10, RBM39, IFNE, UBXN1, PABPC4, SERPINA3, PLCG1, PDXDC1, OGT, RSU1, CYB5A, GGCT, ALDH1B1, PBRM1, FEN1, CAND1, ITGB1, CHERP, DSC3, PLA2G4A, MAT2B, SLTM, MMGT1, GOLGA3, HNRNPH3, COX5B, POGLUT1, UBAP2, RPS15, PTP4A2, DYNC1LI1, PACSIN2, DSG1, RENBP, RTRAF, AP2B1, CCT4, ELOB, KIF15, PFDN4, VTA1, FIS1, RPL18A, NUMA1, ALDH7A1, VAC14, UQCRC2, SMC3, ROCK1, TTC28, PCOLCE, USP14, PRKCSH, TGM2, PRDX6, HCFC1, EIF3B, MAP2K2, ADSS2, LGALSL, CDC42BPA, CPNE3, FBL, TIMM9, NPHP4, ACTN2, P3H1, G3BP2, GMPPB, ARHGEF2, MCM4, JPT1, NSDHL, MDN1, RAB5B, BRIX1, PHGDH, XPOT, FAM120C, EEF1D, NUP54, ASRGL1, DRG1, MT1F, RPS27, GTF2A1, PAM16, RPS11, AHCY, AGPS, S100A11, VASP, CEP63, PPP1R26, HSPA8, PNP, RPS6, ATP6V1B2, SMARCE1, FARSB, LRRFIP1, EPDR1, MATR3, MYL6, ARF3, THRAP3, ATP6V1D, SLC25A13, SUPT5H, NDUFV1, CASP3, ZFPL1, TPM3, COPS2, PTPN11, TRIP12, AGK, NQO1, USP10, GART, POLDIP2, MAN2A1, SET, KLK13, PGD, ADGRL2, NONO, SPART, C1QBP, CLIC1, KHDRBS1, LUC7L3, CHID1, SCAMP1, ECPAS, MYBBP1A, SFXN3, TXNRD1, CAMK2D, MCM7, FH, CNOT12, SYNJ2BP-COX16, ATP2C1, CYFIP1, NUDT21, FASN, NACA, TTLL12, PDIA3, PIN1, RPL31, ANXA7, XPO1, PRPF3, H6PD, SNTB2, KIF1A, RGS10, DNAJA2, BSG, SLC2A1, COPG2, HPDL, RPL5, PLIN2, FHL3, ARL3, AHNAK, GALNT2, PTK2, MCCC2, ZBTB25, TUBB8, HNRNPLL, SNRNP70, NTMT1, PES1, GOLPH3, KIF27, CDV3, TUBB4B, CAMK2G, ACTN4, EMD, HARS1, DIDO1, RPL30, H1-4, CD276, TSC22D1, PCK2, ARPC1A, SRCAP, TMED1, ACBD3, XRN2, STXBP2, ANXA2, FLRT2, NCAPD2, EEF2, FLCN, PLIN3, COPB1, SRP9, HADHA, TP53I11, HNRNPUL1, PSME1, TXN2, CLTCL1, IMPA1, EDF1, PPP2R5E, DAP3, PSMA1, H1-5, CALR, NUCB1, OSTC, RBPMS, PKP1, ERLIN2, ATP13A1, PPIL3, HSPB1, PLAA, HGS, MANF, ATP5PB, FASTKD4, PURA, COA4, TMED10, CCT3, PDCD6, TBCA, CBFB, UBE4A, KLC1, COG3, PSME4, ICA1, SLC1A5, FUS, ENO1, BIN1, CNOT1, HSPA1L, RPLP2, RAP2B, CDH2, CAV1, CLIC4, INF2, ADH5, COX6B1, PALLD, EIF3M, NFIX, PDIA4, FAR1, PDCD5, ZNF391, MSH6, PPP6C, EXOC4, H2AC6, ANPEP, PLOD2, COLEC12, CA13, ALCAM, AP3S1, MARCKSL1, POFUT2, RFC4, ACO2, RBBP4, CUL5, HPGD, GOLGB1, LAMC1, NLN, LRRC57, XIRP2, SF3B4, PREP, SND1, PYGB, STOML2, PLCH1, RPS3, RPL23, COX4I1, ACTB, MRC2, MID1, BANF1, KCTD10, VAPB, PLXDC2, LRBA, CUTA, WDR77, NES, LAMTOR3, SCPEP1, TBC1D2, TIMM13, FDXR, ABRACL, TRIM28, CDK1, DDX6, CAPRIN1, MON2, TMEM33, HAUS1, PPFIA4, DAZAP1, TSHZ1, MTCH2, PSMD13, RASA1, EHD1, LSM5, MRPS25, CISD1, CLUH, TMEM11, MAPRE3, RPL21, CRABP2, TAX1BP3, CSTB, LIN28A, HAT1, SON, ARPC5, ACTR1B, CANX, NEDD8, ADD1, STX8, EPHX1, TSLIG3B, PSAT1, RPS17, DDX5, CHCHD3, PPP2R1B, AHCYL2, NPEPPS, EBNA1BP2, STX7, LAMP1, RAB6A, EIF3L, DDI2, SERPINB8, PTRH2, MOB1A, MACROD1, LOX, MYH10, MRC1, LMAN2, FLNC, FLOT1, GSPT2, PPP2R2A, PDHA1, HK1, ARF5, EIF3D, RAB10, CACYBP, PHLDB2, GSPT1, SSRP1, HDAC10, PARP1, USO1, MDH1, ATP6V0D1, ARL6IP5, SAE1, HINT3, DYNC1I1, ADSL, PSMC1, SSU72, ENO2, UBTF, PHB2, LYZ, RNH1, HSPA1B, SRI, CCAR2, JUP, DDX50, SLC25A1, IMPACT, GORASP2, CYP1B1, GSK3B, MCM5, SNAPIN, PPP1CB, HLA-C, USP47, USP15, COPE, SEC23IP, CD248, SPAG9, PSMC6, CASP14, SHMT2, RARS1, ADAMTS5, HPRT1, PGM2, PGPEP1, ANXA3, HSPA2, MRI1, RBMX, DDX23, CBR1, MYOF, RANBP3, LIN7C, ELOC, GTPBP1, RPS3A, ZDHHC15, IDI1, RSL1D1, TARS1, HUWE1, ATP5PO, TLN1, BUD31, AQR, DDX21, WASF2, TCP1, AAAS, TNPO3, SSR4, UFD1, OAT, RPS27A, GLG1, FECH, SOD1, PSMA3, SUCLG2, THOC6, PDK3, TOP1, KIF11, AMACR, ATP1B3, CTSA, VCAM1, ARMC1, DDX46, PRKAA1, NUP107, CDSN, CYB5R3, FN1, ARF4, STXBP3, MPST, TUBA4A, ARRB1, PLXNB2, TSLIG1, GLRX3, CTBP1, M6PR, TSN, UEVLD, TAF15, GTPBP4, CBX3, NUTF2, AIFM1, NUP155, CMPK1, KLHDC4, ZNF518A, BLMH, TF, ATP5ME, POLDIP3, S100A14, RPL11, PPP1R12A, RPN1, PCNA, RAB5A, CSK, SERBP1, OSTF1, UQCRC1, USP39, HNRNPK, SF3B5, DRG2, MGST1, DDX19A, MAPRE1, PABPC1, STOM, CCDC124, LPCAT1, TRAPPC11, EHBP1L1, RPL29, ARMC6, CORO1B, TMCO1, PRPF40A, RCC2, TPT1, CSTF2, BPTF, GLMN, EIF3J, SNRPA1, SPTBN4, HNRNPH1, RBM34, FAM107B, PPP2CB, STX12, DNMT3B, UNC80, L1TD1, P4HA2, TRMT10C, HMGN2, COG1, GMPPA, ESD, WDR36, RAVER1, CCDC150, EEF1B2, SPARC, PRODH, WDR11, TCEA1, TM9SF3, NASP, HACD3, YARS1, ATIC, NEDD4, G6PD, TTN, USP2, PAFAH1B2, MYL9, CHCHD2, MYG1, RPL13, SUMF1, MYO1C, THUMPD1, TALDO1, AP3M1, PPIC, TOMM70, KRT28, CRTAP, PPID, NUDCD2, CRMP1, DLG1, ASAH1, CARM1, SMARCC2, FKBP1A, BAG2, SEH1L, MAPKAPK2, SMAD2, PIP, RNPS1, FNDC3B, CYP2S1, FSTL1, UBE2L3, RPL4, UBQLN2, IGF2BP3, ATP5F1D, OR51B4, EPB41L2, PLS3, SH3KBP1, CYB5B, DDX27, LIMA1, CNPY2, CREB3, ECE1, DYSF, SAR1B, HNRNPM, DDOST, ATP6V1A, NCSTN, RAI14, POLR2H, DUSP19, HNRNPR, PUF60, HOXD10, KPNA6, RBBP7, ALDH6A1, SLC16A1, CNN2, GLRX, NRP1, ATG5, ARIH2, PGLS, PFN2, WASHC5, PPM1A, THY1, CNOT9, TMEM183A, PLPP3, HSD17B12, UBA3, FZD1, RPS4X, NDUFS8, RPS21, PYM1, EBP, GALT, TRIO, RPS24, UCHL3, STT3A, UCKL1, LRRC47, ANP32E, PRKDC, RPS29, SKIC2, CTPS1, ATP6V1H, GEMIN5, RPS27L, CLTC, HS2ST1, COLGALT1, PSMD9, MCM6, DPYSL3, H1-0, AMPD2, PRDX1, DEK, DCPS, TXN, DCTN1, CAPNS1, GET3, TET2, TPP1, EIF1, NAPG, CDC42, DPM1, SMS, CTBP2, PPP1CA, FST, ANKRD17, H2AX, ACAT1, PGP, ALDH18A1, MCM3, PSMB6, DNAJA1, UBQLN1, RTCA, IPO7, ANXA8L1, DDX18, TIMM8B, EPM2AIP1, DSTYK, CSNK2A2, EMC8, PDLIM5, DECR1, GMPS, TOR1B, RANBP6, TLN2, SMARCB1, PGAM1, USP5, SEC24D, MMP14, CAP1, TPM4, PSMA4, CCT6A, EMC1, CTSB, LRP1, ILK, PIP4K2B, RPS8, LARS1, SCOC, SNRNP40, PRPSAP1, NAXE, FNIP1, CAPZA1, CENPE, YWHAB, MDH2, AP3D1, HMGB1, H2AZ2, VPS26A, NUP62, CLPTM1, MTAP, TYMS, HSPE1, ANP32A, DKC1, CKAP4, MTHFD1L, DMD, TCOF1, PLA2G15, GATAD2A, MS4A7, KHSRP, ANXA5, XRCC6, PFDN5, FLII, TJP1, DDX3X, THOC2, TIMM44, NAE1, ADPRS, FXR2, BAG6, TGM3, CSNK2B, MEA1, UBE2I, SNRPB2, DNAJC13, GRK2, EFTUD2, RO60, EIF4A2, SMC2, NUP205, PAWR, IQGAP1, SYNE2, RAB14, FBN1, APEH, KARS1, TUBB2B, UBR4, SNAP23, ARAP1, AOX1, SLC25A5, ARFGAP1, RPL22, XPO7, NAA10, UAP1L1, ALDOA, CHP1, MACROH2A1, CAMK1, DYNLL1, LSM14A, EEF1A1, PRKAR2B, KPNA1, MTHFD1, GSTP1, UQCRB, BABAM2, OPA1, PDS5A, RBM4, USP9X, RCBTB1, HNRNPA2B1, CFL2, PFKL, ALDH9A1, PTN, GPC6, PRPS2, CCT2, MPP2, FTO, CASK, HMGCS1, PRSS3, CLASP1, MAP2K1, RPLP1, PAK1, PRSS23, NCAM1, CSRP1, COASY, GMDS, TMCC1, STIP1, DDAH2, PDCD6IP, RPL37A, ALDOC, SPECC1L, CYC1, LMNB1, HSP90AB1, NID1, SMARCC1, IARS1, ATM, EHD2, IKBKG, IGF2BP2, EIF5B, FARSA, TMED5, ITGA5, CRKL, SQSTM1, MAP4K4, EIF3E, SNX4, ACOT9, TSLIG3A, SRSF1, DLAT, COL18A1, DYNLRB1, RPL28, RPL19, EIF2S2, EDC3, ARIH1, FUBP3, UPF1, SLC25A6, CHMP6, MAK16, SUB1, SRRT, CTSD, APOE, GPS1, SSR1

Column: 41467_2018_8020_MOESM8_ESM.xlsx-b_FLCN_IP_d-Gene_name
Caption: in vitro or in cynomolgus monkey pre- and post-implantation stages in vivo (Supplementary Fig. **5**)  Supplementary Data 5
Genes (61): WDR36, MGST3, FLCN, ZBTB5, TOMM40, TOM1L1, ARG1, CASP14, LAMA1, COL18A1, S100A9, H4C1, CFTR, CD59, RAP2B, TIPRL, FMN2, TTN, RPL32, A2M, S100A8, MGST1, UNC80, FNIP2, GRN, ANPEP, ARAP1, LYZ, DCD, MYO5A, DNAJC11, DES, LAMB1, ZYX, NID1, LAMC1, SERPINB12, IFNE, NQO2, HDAC6, ZDHHC15, PCNA, PIP, MAPKAP1, H1-1, CCDC88A, TGM1, BPTF, KIF15, PLCH1, GABARAP, FNIP1, DSG1, TEX10, HAL, KRT2, CALML5, KPRP, PI4KA, CEP63, PRSS3

Column: 41467_2018_8020_MOESM7_ESM.xlsx-S4B-gene_symbol
Caption: treated 7 days in TeSR medium to allow exit from naive pluripotency (Supplementary Data **4A**)  Supplementary Data 4
Genes (278): ANKRD13A, MMP9, PDHB, RGS2, CTDSP1, TSPAN7, UBALD2, GOLGA4, OOEP, TES, CSRNP1, LAMTOR5, GPRC5A, MIXL1, COBLL1, LONP2, MCCC1, RRAGD, GBX2, TPD52, CORO2A, PCGF1, ITPRID2, FABP3, MOB3B, ACOT13, HLA-E, GNPDA1, FGF13, TMBIM1, PHLDA1, NUDT15, TIPRL, APOBEC3F, ASRGL1, MYOF, GPRC5C, TSC1, KLF6, UPP1, ITM2B, ATG3, MLLT10, MRS2, ATP6V1B2, AARS2, CTSL, TMEM144, HNF4A, NNT, NDRG1, RREB1, CHD1L, CBFA2T2, PKIG, TGFBR3, TIAM1, C1GALT1, SLC35F6, PSAP, WARS1, ACOX3, CHST2, USE1, DPPA5, CCPG1, GDF15, DMXL2, SDCBP, NIPSNAP3A, DNMT3L, NAGA, CST3, PBK, SPRY2, RNF14, TSEN15, CYSTM1, CERT1, GM2A, ZNF675, CFLAR, TMEM54, PLIN2, IAH1, NLRP7, P4HA2, SLC2A3, TPST2, ZNF600, LAMC1, MKRN1, SNX8, CCDC167, RNASET2, WHAMM, SP8, SNX9, SLCO4C1, FBXO25, GSTO1, ANP32B, ATP6V1E1, KLF9, JCAD, LMNB1, NECAP2, KHDC3L, KLF10, SAMD11, MTUS1, LRP4, CD53, TRPV2, TMC6, CMC1, SAT1, TMED10, TET2, FBXO8, BPNT2, MFSD1, HINT3, NCEH1, MALT1, NID2, PLGRKT, SOAT1, MT1X, GNS, PRXL2C, PARVB, MBOAT1, SPARC, RIPK4, ATOSB, KIAA1217, DDX43, PCED1B, DUSP4, PLOD1, ANKMY2, ZNF611, SH3TC1, GALNT11, CLIP1, STX3, LCP1, NFKBIA, DLC1, CLTB, PFKL, NHLRC3, COL6A1, CHFR, VAT1, ULBP1, PTGFRN, UBASH3B, TSPAN18, LRIG3, FUCA2, COX7A2L, ADPRM, MGST2, DSEL, EVX1, MAML3, SUCLG2, LY6E, TMEM150C, SHMT1, NODAL, RUFY3, GDF3, DCBLD1, NAGK, MIMS1, RRAGC, TXNDC11, ATP6V1D, SUCLA2, HEXA, LAMB1, NEK6, ANPEP, SNAP29, AMER2, DUSP5, KRT8, COLGALT1, HSDL2, SERINC3, DNAJC15, CTSK, MINDY3, TUBB2A, OGDHL, PERP, HPGD, KLF5, COMMD3, S100A11, CDX1, ARRB1, ASAH1, ZNF18, SMYD2, PPIC, HMOX1, VAMP7, TBC1D12, BRDT, ANKDD1B, GXYLT1, B2M, ZBTB10, APOBEC3H, MACROH2A1, S100A6, ABCA1, NPC2, PTGR1, LAMP1, FMO5, ELK3, SCARB2, PATL1, SNX3, CYB5R1, STOM, ZYG11A, FRRS1, HOOK3, RIPK2, MEIS2, ENDOD1, PICALM, NDUFA8, KRT19, GALNT6, LOXL2, GLRX, CSTB, APP, KLF8, DSP, MBD6, PINK1, IL6ST, ECHDC1, OSTM1, WNT5B, SPRED2, TYMP, PREX1, CAPNS1, TOR3A, IL23A, VWF, ATP6V0E1, LRRC58, FGF4, SNX30, SIPA1L2, ZNF706, CTSB, ARHGAP29, LGALS1, HECA, RMND1, SNAPC3, RHBDF1, KCTD6, DPPA2, ZNF257, TMEM9B, SMAD3

Column: 41467_2018_8020_MOESM7_ESM.xlsx-S4B-id
Caption: treated 7 days in TeSR medium to allow exit from naive pluripotency (Supplementary Data **4A**)  Supplementary Data 4
Genes (279): TOR3A, GNPDA1, CLIP1, VAMP7, MBOAT1, LOXL2, LY6E, DNMT3L, RIPK2, KRT8, MIMS1, CAPNS1, ATP6V1E1, COBLL1, HOOK3, TSEN15, FUCA2, ABCA1, IL23A, MOB3B, LMNB1, ELK3, LAMB1, ITPRID2, P4HA2, SNX9, APOBEC3H, USE1, SH3TC1, NNT, HECA, DSP, SLC35F6, ANKDD1B, DPPA5, TYMP, MT1X, CERT1, KIAA1217, CD53, PLIN2, SPRED2, MGST2, ZNF611, ATP6V1D, OSTM1, TMBIM1, GALNT11, NAGA, ENDOD1, VWF, ZNF600, GNS, KLF10, HPGD, SHMT1, PPIC, TXNDC11, LONP2, KRT19, SERINC3, ADPRM, COX7A2L, SLC2A3, DPPA2, MIXL1, CST3, ECHDC1, KHDC3L, TES, DUSP5, HLA-E, ATOSB, ZYG11A, TSC1, ZNF675, MEIS2, SAMD11, TIPRL, ULBP1, MBD6, TSPAN18, CLTB, AARS2, TGFBR3, KLF8, FABP3, EVX1, RHBDF1, FGF4, STX3, SOAT1, WASHC2A, GPRC5C, ANKMY2, TPST2, AMER2, COMMD3, ATP6V1B2, DUSP4, MYOF, TPD52, FBXO25, RRAGD, BRDT, WHAMM, PREX1, GPRC5A, CSTB, IL6ST, UPP1, SIPA1L2, ATG3, SNX3, VAT1, UBALD2, SLCO4C1, B2M, KCTD6, SDCBP, APP, LCP1, GSTO1, UBASH3B, CCPG1, SUCLG2, MALT1, GOLGA4, RNF14, TSPAN7, ZNF257, ZNF18, CTSL, CYSTM1, NODAL, LAMP1, RREB1, PTGR1, GALNT6, CTSB, ANP32B, HNF4A, ANKRD13A, SNAPC3, LRIG3, PKIG, MRS2, SMAD3, ATP6V0E1, ARRB1, LRRC58, STOM, PSAP, IAH1, NAGK, KLF9, MTUS1, NHLRC3, HEXA, SMYD2, ASAH1, RGS2, TET2, RRAGC, MCCC1, NLRP7, MKRN1, ACOX3, HSDL2, SUCLA2, MLLT10, NDUFA8, SNX8, DSEL, WARS1, TBC1D12, DDX43, DNAJC15, LAMC1, ARHGAP29, S100A11, OOEP, CBFA2T2, RMND1, S100A6, FBXO8, ACOT13, ZNF706, PRXL2C, SNAP29, PHLDA1, NID2, GDF3, PTGFRN, NUDT15, GDF15, NECAP2, FMO5, CHD1L, LGALS1, TMC6, OGDHL, PICALM, BPNT2, PCED1B, GM2A, SPRY2, ASRGL1, NEK6, TMEM9B, PARVB, HINT3, NCEH1, ANPEP, LRP4, SCARB2, SP8, TUBB2A, MMP9, NPC2, PBK, PDHB, TMED10, SPARC, COLGALT1, ITM2B, CYB5R1, MINDY3, SNX30, NFKBIA, C1GALT1, CHFR, APOBEC3F, CORO2A, TMEM150C, JCAD, PCGF1, CSRNP1, NIPSNAP3A, KLF6, NDRG1, DCBLD1, PINK1, LAMTOR5, CTSK, RUFY3, RIPK4, TIAM1, DLC1, SAT1, GXYLT1, FGF13, PERP, CHST2, CDX1, PFKL, DMXL2, KLF5, GBX2, PATL1, MFSD1, MACROH2A1, RNASET2, FRRS1, TRPV2, COL6A1, CTDSP1, TMEM54, CCDC167, GLRX, PLGRKT, TMEM144, CMC1, MAML3, PLOD1, CFLAR, ZBTB10, WNT5B, HMOX1
